Paper: PMC9022874
Source: Rummagene, which extracts columns of genes from supplementary tables. Genes are given as human symbols even where the study used another organism, and not in the table's order.

Column: pcbi.1010021.s005.docx-0-10
Caption: Submitted filename: Barsi_SARSCoV2_PLOSCOMPBIO_answers.docx  Click here for additional data file
Genes (10): TFAP2A IRF2 PPARA MYOD1 SREBF1 RARA NR4A1 TP63 HNF4A SREBF2

Column: pcbi.1010021.s005.docx-0-30
Caption: Submitted filename: Barsi_SARSCoV2_PLOSCOMPBIO_answers.docx  Click here for additional data file
Genes (10): TP63 IRF2 HNF4A GATA1 SREBF2 FOXO4 TFAP2A PPARA NR4A1 SREBF1

Column: pcbi.1010021.s005.docx-0-50
Caption: Submitted filename: Barsi_SARSCoV2_PLOSCOMPBIO_answers.docx  Click here for additional data file
Genes (10): SREBF2 SREBF1 HNF4A TFAP2A ZNF217 NR4A1 IRF2 GATA1 FOXO4 TP63

Column: pcbi.1010021.s005.docx-0-100; pcbi.1010021.s005.docx-0-150; pcbi.1010021.s005.docx-0-200; pcbi.1010021.s005.docx-0-250; pcbi.1010021.s005.docx-0-300; and 6 more
Caption: Submitted filename: Barsi_SARSCoV2_PLOSCOMPBIO_answers.docx  Click here for additional data file
Genes (10): ZNF217 IRF2 ARID2 TFAP2A SREBF1 SREBF2 NR4A1 FOXO4 HNF4A TP63
